Paper: PMC11058661
Gene lists read by software from the paper's tables and supplementary files (Rummagene). Names were converted to human gene symbols, whatever the organism studied; row order is not kept.

Column: fendo-15-1382844.nxml-Table_3-Gene
Genes (5): GAPDH, IL1B, IL6, SLC2A4, TNF
